Source: Rummagene, which extracts columns of genes from supplementary tables. Genes are given as human symbols even where the study used another organism, and not in the table's order.

Genes (5): DLL4, FLT1, FLT4, KDR, NOTCH1
Column: 12885_2015_Article_1648.nxml--Angiogenesis-related_protein
Caption: The clinical characteristics significantly associated with angiogenesis-related proteins are described in Table **6**  Association between expression of angiogenesis-related proteins and clinical characteristicsVEGFR1MembraneCytoplasmVEGFR2VEGFR3PlGFNOTCH1

Paper: PMC4579833
